Gene lists read by software from the paper's tables and supplementary files (Rummagene). Names were converted to human gene symbols, whatever the organism studied; row order is not kept.

Genes (73): HAP1, RAB28, CMIP, ROBO2, ESR1, CNTNAP5, ZFYVE28, ADCYAP1R1, COL4A2, INSC, PRKCH, SERPINA1, C2CD2L, ADGRE2, CCDC141, FAM135B, MAD1L1, DAPK3, LRP5, GCFC2, DGKB, SIK2, TNC, SETBP1, FLNC, PDE10A, GRIN2B, DNAAF4, MRPL19, AGBL1, RBFOX2, SPATA2, HLA-B, CAND1, CARMIL1, MACROD2, SH2D4B, ST3GAL3, CCDC136, NOP9, KCNK2, LGALS2, CDH13, NKAIN3, EVC2, EEF2, SESTD1, DAZAP1, BMP5, RNF114, H2AX, SBF2, NDST4, GAST, NOS1AP, CCBE1, MAB21L3, HLA-A, HLCS, RNF213, HINFP, ADD2, TCF12, FGF18, VPS41, PPP2R1B, CIDEB, CUBN, ALK, DPAGT1, ABCG4, ZNF385D, HYOU1
Column: 41525_2021_225_MOESM3_ESM.xlsx-Literature_rep_gene_level_Pmin-Gene; 41525_2021_225_MOESM3_ESM.xlsx-Literature_rep_gene_level_count-Gene
Caption: examined loci (genes and/or SNPs) associated in recently published GWAS studies of language and reading15–**2**  Supplementary Data 2

Paper: PMC8316336
